Paper: PMC8276244
Source: Rummagene, which extracts columns of genes from supplementary tables. Genes are given as human symbols even where the study used another organism, and not in the table's order.

Column: DataSheet_1.docx-1-GeneName
Caption: Three sets of human primary hepatocytes ( **Supplementary Table 1**)  Click here for additional data file
Genes (30): AGXT, APCS, APOC3, AQP9, BAAT, CD81, CTSD, CYP2A13, CYP2A6, CYP2A7, CYP2C18, F12, G0S2, GATM, GC, HABP2, HPX, INSIG1, KNG1, LGALS4, MGLL, MSN, NGF, OCIAD2, SLC22A1, TM4SF4, TMEM176A, UGT1A6, UGT2B15, VTN
